Paper: PMC3905452
Source: Rummagene, which extracts columns of genes from supplementary tables. Genes are given as human symbols even where the study used another organism, and not in the table's order.

Column: v1.xml-Table_1-Genes
Genes (8): GFAP, TJP1, NOS3, GAPDH, MMP9, TIMP1, MMP2, TIMP2
